Paper: PMC10759623
Gene lists read by software from the paper's tables and supplementary files (Rummagene). Names were converted to human gene symbols, whatever the organism studied; row order is not kept.

Column: 12911_2023_Article_2408.nxml--Items
Caption: The important genes screened by each machine learning algorithm have been obtained (Table **2**)  The results of all machine learning algorithms used for screening important genes related to AML prognosislrFuncsTFF3CTSEPF4SPINK2DNM1NMUS100PFGF13EPB42CYP4F2CLEC5ASUSD3MEIS1CA3BMX-
Genes (19): SLC25A21 SPINK2 HOXA5 PF4 CLEC5A NKX2-3 MEIS1 BMX IL40 CYP4F2 EPB42 FGF13 DNM1 HOXA7 CA3 RTN1 CTSE S100P SUSD3

Column: 12911_2023_Article_2408.nxml--Machine_learning_algorithms
Genes (5): HOXA7 TFF3 MEIS1 DNM1 SUSD3

Column: 12911_2023_Article_2408.nxml--Intersection_genes
Genes (22): BMX HOXA5 HK3 SPINK2 CTSE IL40 CA3 MEIS1 NMU SLC25A21 HOXA7 SUSD3 VNN2 RFESD FGF13 S100P TFF3 PF4 CYP4F2 CLEC5A LIN7A DNM1

Column: 12911_2023_Article_2408.nxml--Unnamed_3
Genes (19): VNN2 TFF3 RTN1 NKX2-3 CA3 SLC25A21 MEIS1 CYP4F2 CTSE PF4 HOXA7 RFESD HK3 SPINK2 DNM1 BMX HOXA5 S100P SUSD3

Column: 12911_2023_Article_2408.nxml--Unnamed_4
Genes (26): NKX2-3 HK3 SPINK2 SUSD3 HOXA5 CTSE FGF13 IL1R2 CLEC5A CYP4F2 NMU DNM1 TFF3 CA3 VNN2 S100P BMX RFESD IL40 LIN7A EPB42 PF4 RTN1 HOXA7 SLC25A21 MEIS1

Column: 12911_2023_Article_2408.nxml--Unnamed_5
Genes (24): NKX2-3 SUSD3 SPINK2 HOXA7 MEIS1 HOXA5 DNM1 CLEC5A VNN2 RFESD BMX FGF13 S100P PF4 NMU IL40 RTN1 LIN7A SLC25A21 CTSE HK3 CA3 CYP4F2 TFF3

Column: 12911_2023_Article_2408.nxml--Unnamed_6
Genes (12): SUSD3 MEIS1 CYP4F2 HOXA5 S100P TFF3 SLC25A21 HOXA7 CTSE SPINK2 DNM1 BMX

Column: 12911_2023_Article_2408.nxml--Unnamed_7
Genes (15): MEIS1 CA3 SPINK2 FGF13 CYP4F2 S100P NMU CTSE DNM1 PF4 EPB42 CLEC5A SUSD3 BMX TFF3
